Paper: PMC11014665
Gene lists read by software from the paper's tables and supplementary files (Rummagene). Names were converted to human gene symbols, whatever the organism studied; row order is not kept.

Column: jci-134-172092-s051.xlsx-Table_S2-Unnamed_1
Genes (13): CD3D, CLIC3, NKG7, CD3E, IL2RB, KLRB1, PRF1, CD4, GZMA, CD3G, GZMB, NCOR2, CD8A

Column: jci-134-172092-s052.xlsx-Figure_S10-Granyme_A
Genes (5): IL4, IL10, IL6, TNFSF10, IL17A
